Paper: PMC6823902
Source: Rummagene, which extracts columns of genes from supplementary tables. Genes are given as human symbols even where the study used another organism, and not in the table's order.

Column: f1000research-7-22091.nxml--TF
Caption: model training and general evaluation experiments. Furthermore, we use eight TFs, as provided in **Table 2**  Test data used in this article, shown per transcription factor (TF) and tissueCTCFE2F1EGR1GABPAJUNDMAXRESTTAF1
Genes (8): CTCF, E2F1, EGR1, GABPA, JUND, MAX, REST, TAF1
